Paper: PMC6825011
Source: Rummagene, which extracts columns of genes from supplementary tables. Genes are given as human symbols even where the study used another organism, and not in the table's order.

Column: CAS-110-3565-s001.docx-1-Acronym
Caption: A total of 109 potential protein biomarkers, including cytokines and angiogenic factors (Tables **S1 and S2**)  Click here for additional data file
Genes (38): ANGPT1, AXL, BDNF, CA9, CCL13, CCL2, CCL23, CCL5, CCL8, CDH13, CEACAM1, CXCL10, CXCL9, EGF, EGFR, ERBB2, FAS, FLT1, FLT4, ICAM1, IGFBP1, IL15, IL18, IL1RN, KITLG, MIF, MMP3, MMP9, MSLN, PECAM1, S100A12, SERPINE1, SFTPD, TIMP1, TNFRSF10C, TNFRSF1B, TNFSF13B, VEGFA
